Gene lists read by software from the paper's tables and supplementary files (Rummagene). Names were converted to human gene symbols, whatever the organism studied; row order is not kept.

Genes (10): BPIFC, CLASP1, CUEDC2, GRHL3, HIVEP3, ITCH, PLK4, RBBP8NL, SEH1L, SLC9A6
Column: Data_Sheet_1.doc-2-Gene
Caption: as input data for the visualization functions. The detailed commands are listed in the **Supplementary Material**  Click here for additional data file

Genes (14): ACTN2, ANKRD30A, ARAP3, CDH1, FBXW7, KCNA4, NBPF14, NF1, NOS1, OBSCN, PCDH19, SCN5A, TP53, TRPS1
Column: fcell-09-715275.nxml--Gene
Caption: The summary results of immune cells driven by somatic mutation genes are listed in **Table 1**  The summary results of immune cells driven by somatic mutation genesTP53CDH1NBPF14OBSCNNF1ANKRD30AARAP3NOS1PCDH19KCNA4SCN5AACTN2FBXW7TRPS1

Paper: PMC8335569
